Paper: PMC12010433
Gene lists read by software from the paper's tables and supplementary files (Rummagene). Names were converted to human gene symbols, whatever the organism studied; row order is not kept.

Column: v1.xml-Table_2-Enzyme
Genes (26): ABHD17B ZDHHC23 ZDHHC13 ZDHHC4 ZDHHC9 ZDHHC1 ZDHHC2 ZDHHC22 ZDHHC12 ZDHHC20 ZDHHC11 ZDHHC14 ABHD12 PPT1 ZDHHC6 ZDHHC7 ZDHHC15 ZDHHC3 ZDHHC16 ZDHHC5 ZDHHC17 ZDHHC8 ZDHHC21 ZDHHC19 ABHD16A ZDHHC18
